Paper: PMC11428200
Source: Rummagene, which extracts columns of genes from supplementary tables. Genes are given as human symbols even where the study used another organism, and not in the table's order.

Column: Table1.xlsx-RT-RCR_primers-Table_2_Primer_sequences_for_RT-PCR
Genes (12): FFAR3 IL6 GAPDH CRH TPH1 IL10 NPY IDO1 TLR4 FFAR2 TH TJP1
